Paper: PMC8257255
Gene lists read by software from the paper's tables and supplementary files (Rummagene). Names were converted to human gene symbols, whatever the organism studied; row order is not kept.

Column: elife-48840.nxml--Gene
Caption: performed affinity purification–mass spectrometry (AP-MS) analyses using human (h) FLSCs (Figure 1—figure supplement 2A,B; **Table 1**)  The list of proteins obtained from AP-MS experimentJUPHBA1/HBA2FASLGAFPPKP1TNFRSF10BLAMA3EPHA4LTFABCB1LRP2RIMS1PTPRDATRNADAM30HLA-B*KCNC2SPPL2ABSNPTPRGLRRC23LTBP3PLA2R1OGFRMETNLGN2CD70HLA-A*SPTBN1*
Genes (25): ABCB1 ADAM30 AFP ATRN BSN CD70 EPHA4 FASLG JUP KCNC2 LAMA3 LRP2 LRRC23 LTBP3 LTF MET NLGN2 OGFR PKP1 PLA2R1 PTPRD PTPRG RIMS1 SPPL2A TNFRSF10B
